Paper: PMC2910033
Gene lists read by software from the paper's tables and supplementary files (Rummagene). Names were converted to human gene symbols, whatever the organism studied; row order is not kept.

Column: 1471-2172-11-35.nxml--Biomarker
Caption: therefore interested in which biomarkers were associated with IFNγ responses in these assays (Table **2**)  Correlation coefficients between the concentrations of IFNγ and other cytokines measured in whole blood assay supernatants one month after BCG vaccinationTNFαGM-CSFMIP-1αIL-10IL-2IL-17IL-6IL-1αIL-13IP-10
Genes (6): CXCL10, IL10, IL13, IL17A, IL2, IL6
